Paper: PMC11251367
Gene lists read by software from the paper's tables and supplementary files (Rummagene). Names were converted to human gene symbols, whatever the organism studied; row order is not kept.

Column: 13578_2024_1274_MOESM1_ESM.pdf-9-GAPDH
Genes (5): BMP2, COL1A1, COL2A1, COL3A1, SOX9

Column: 13578_2024_1274_MOESM1_ESM.pdf-9-GAPDH_1
Genes (5): BGLAP, BMP2, COL1A1, RUNX2, SP7

Column: 13578_2024_1274_MOESM1_ESM.pdf-11-GENE_Name
Genes (10): BGLAP, BMP2, GAPDH, MYF5, MYF6, MYH3, MYH7, MYOG, PAX3, RUNX2

Column: 13578_2024_1274_MOESM1_ESM.pdf-12-SP7
Genes (6): ACAN, BGLAP, COL2A1, COL9A1, SOX9, SPP1
